Paper: PMC8764878
Source: Rummagene, which extracts columns of genes from supplementary tables. Genes are given as human symbols even where the study used another organism, and not in the table's order.

Column: NIHMS1737401-supplement-Source_Data_Extended_Data_Fig__9.xlsx-ED_Fig_9c_d-Unnamed_4
Genes (38): ETV7 ESR2 NFKB1 SREBF2 KLF12 HSF4 MYBL1 TBX10 TCF4 IRF8 PAX5 HCFC1 IRF2 E2F7 IKZF1 JUN BHLHA15 TFAP4 XBP1 STAT3 E2F1 TP73 SMARCA4 MYC PRDM1 EBF1 EZH2 SPIB IRF4 MYF6 RELA IRF3 MYBL2 FOS TCF3 RELB POU2F2 PATZ1
